Paper: PMC11201343
Source: Rummagene, which extracts columns of genes from supplementary tables. Genes are given as human symbols even where the study used another organism, and not in the table's order.

Column: main.nxml-Table_2-Gene
Genes (6): SMPD1 APOA5 LMF1 CFTR PPARG LPL

Column: main.nxml-Table_3-Gene
Genes (23): LIPE ZMPSTE24 LMNA POLD1 LIPA SPINK1 SMPD1 PSMB8 CFTR GPIHBP1 CIDEC PLIN1 ABCA1 APOC2 CYP27A1 LMNB2 APOA5 CTRC LPL AGPAT2 PPARG LMF1 CAV1

Column: mmc1.xlsx-Supplementary_Table_1-Unnamed_3
Genes (24): CTRC ZMPSTE24 LIPE LMNB2 AGPAT2 BSCL2 APOA5 CIDEC LIPA CFTR CAV1 PPARG LPL LMF1 GPIHBP1 LMNA SPINK1 POLD1 CYP27A1 SMPD1 APOC2 ABCA1 PLIN1 PSMB8
